Paper: PMC12309061
Source: Rummagene, which extracts columns of genes from supplementary tables. Genes are given as human symbols even where the study used another organism, and not in the table's order.

Column: 12920_2025_Article_2193.nxml-Table_1-Gene; 12920_2025_2193_MOESM5_ESM.docx-0-Gene_Symbol; 12920_2025_2193_MOESM5_ESM.docx-3-Gene_Symbol
Genes (11): ACCS, ANKRD24, BIRC3, CXCL2, EGR3, GK, MAMDC2, NRN1, PIK3AP1, STEAP1, WNT1
